Gene lists read by software from the paper's tables and supplementary files (Rummagene). Names were converted to human gene symbols, whatever the organism studied; row order is not kept.

Genes (18): AGK AKR1B1 AKR1B10 AKR1D1 ATP6V0A4 BPGM BRAF CALD1 CASP2 CHRM2 CLCN1 CLEC5A CNOT4 CREB3L2 DGKI EPHA1 EPHB6 GSTK1
Column: CRIG2015-131852.nxml--Known_deleted_genes_in_OMIM
Caption: known to be located in the particular area of 7q deleted in our patient (**Table 2**)  Known deleted genes in 7q33-q35 region in OMIMTAS2R3TAS2R4TAS2R5TAS2R38TAS2R40TAS2R41TAS2R60TBXAS1TRIM24TRBC1TRBC2TRBD1TRBD2TRBJ@TRBV@TRPV5TRPV6UBN2WEE2ZC3HAV1ZYX

Genes (18): HIPK2 KEL KIAA1549 LUC7L2 MGAM MRPS33 MTPN NUP205 PARP12 PIP PRSS1 PRSS2 PTN SLC13A4 SLC35B4 SSBP1 STRA8 SVOPL
Column: CRIG2015-131852.nxml--Unnamed_1

Genes (15): TAS2R3 TAS2R38 TAS2R4 TAS2R40 TAS2R41 TAS2R5 TAS2R60 TBXAS1 TRIM24 TRPV5 TRPV6 UBN2 WEE2 ZC3HAV1 ZYX
Column: CRIG2015-131852.nxml--Unnamed_2

Paper: PMC4433680
